Paper: PMC4745776
Gene lists read by software from the paper's tables and supplementary files (Rummagene). Names were converted to human gene symbols, whatever the organism studied; row order is not kept.

Column: oncotarget-06-29975-s002.xlsx-Sheet1-Unnamed_2
Caption: were methylated at higher levels in large NTs than in small ITs (Figure 1B, **Supplementary Table S1**)
Genes (539): CCDC88A, HNRNPC, TNFRSF10D, PLPPR5, ELMOD1, CH25H, TRAPPC1, AMOT, HOXA6, CDH11, IRX4, SMO, RSPO3, YTHDF1, ZNF569, IL17RB, TXLNG, RBM4, ETFA, BRCC3, ZNF628, UFC1, NID1, RGS7BP, WDR86, ALOX12, BCL6B, SCARF2, KDELR2, SNCA, PTPRM, TMEM63B, SLC6A16, ZNF583, CACNA1B, RP2, GPRC5B, SLC39A14, SLC25A5, FGF11, PLCB1, ZCCHC12, KITLG, SPATS2L, FIGNL1, TMEM120A, ZNF790, ZNF671, ECRG4, RAET1L, KCNK2, CPZ, SLC46A2, ELAVL3, CNRIP1, RHOBTB1, LEF1, CNIH3, ADRA1A, GSX2, GPC4, NDN, ZNF415, EPHA5, SOX21, GPR39, AVPR1A, MXRA7, PENK, ACOT12, LYPD1, EGFLAM, DDIT4L, HOMER1, PLPPR4, EDARADD, SLC23A2, RET, FANCC, ZBED8L, GSDME, TLNRD1, EFNB1, CAMK2G, C1QL3, ERBB4, SRC, ACY3, TSHR, NR2E1, NCAM2, NMRAL1, HOXB6, SLC35G2, ULK2, FZD9, G3BP2, HMX2, FERD3L, GNL3L, VAMP2, POU4F3, CHCT1, TMSB4Y, MYO3A, POPDC1, SSR4, KCNK10, SAT1, PROKR2, SPOCK2, CUX2, CDH4, TFAP2A, ZNF606, TMEM108, SYT5, STK32C, PTPRZ1, CD70, CNTNAP5, PNCK, NTRK3, SDK1, HTR1B, SLC4A11, DNASE1L1, SDC2, FADS2, HTR6, DUSP22, PXDNL, LAMC3, UBE2K, RAMP2, THBD, TESK1, SLC49A3, FGF13, ADAM11, PRKCQ, SLC30A10, GATA2, MRPS21, LIMD2, HPCAL4, AK5, SLC30A9, KCNJ3, CALCB, PACSIN1, DNAJC14, MECOM, MSN, RUBCNL, RGN, SPTBN4, PAX7, SURF6, WWC3, LTBP2, PRMT8, RAX, SMOC1, DCAF4L1, ZNF385B, HHIP, DNAJC27, TCTA, IVNS1ABP, FAM3A, RAB33A, KCNQ5, BMP7, UNKL, MTM1, ZPBP, ST8SIA5, VCAN, PITPNB, SOX5, TCF7, FHL2, LPL, SOX14, GATA4, HIF3A, LRP1B, WT1, FEZF2, ZNF580, GRPEL1, NPTX1, ZPR1, IRAK3, SYCP1, RGS20, IGF2BP1, HSPD1, AUTS2, BCAP31, RNF126, LRFN5, ZNF142, PRPF31, KCNC1, CDC42EP2, EBF1, COL24A1, LRATD1, PTPRN, SACK1B, GNB4, SLC35A2, POU4F2, SLC9A3, ZNF550, FBN1, SLIT2, KCNV1, RND2, XIAP, PLD5, NAB1, C1QL4, TUBGCP3, TNFRSF10C, ARHGEF7, PAX3, GEMIN8, ADAMTS1, LHX1, CYP7B1, TBC1D1, DLX4, CCNQ, NEUROG1, CYYR1, KLHL34, ADARB2, TAC1, KIF6, WDR81, AMER2, ASCL4, MDK, ZNF385A, RPL10, NUP98, IGFLR1, MN1, NDUFB1, POU3F2, SFRP2, BEND4, KIF3C, FBXL7, TSSC4, CELSR3, SLC18A3, SHROOM2, LITAF, SPATA22, WDR45, NEDD4L, SIN3A, CRHR1, CARTPT, PRIMA1, ENTPD4, GALNT14, ITIH5, PTPN5, TMEM179, PIM2, HOMER2, HOXA11, SNCB, NAV2, MAL, ADCY4, C14orf39, SHC4, SOX3, SLC1A2, HIP1, GNB2, GALNT17, NEFM, BARHL1, DACH2, ADCY1, ZNF277, HSPA9, ARSI, TTC27, RBMS1, WDSUB1, GRHL3, DGKG, GTPBP2, NELL2, FZD10, IL1RAP, SKOR1, EMILIN2, GRIN2C, SLC10A3, PREX1, PYDC1, RPL27A, NABP1, CHST11, HSD11B1L, DLX1, SH2D3C, MPP1, GFRA1, TMEM107, PPP1R16B, BIN2, PCDHGC4, SLC29A3, JADE2, URM1, BCAT1, DUSP9, CNTNAP2, PDE10A, SLC13A5, TMC6, MAOA, GAD2, DNAAF2, CIAO2B, TAFA4, MED12L, TMEM178A, SSX2IP, BRD3, TFPI2, TNFRSF19, ACTA1, ABL1, RSPO2, NKX6-2, ZNF800, FAM174C, NELL1, SERHL2, ESR1, PDE8A, CDK16, TBX19, SLC16A8, BMP6, CADM3, FAM222B, ZNF419, PHKA2, LIN28A, EGR2, ZNF449, NMRK2, NRK, LBX1, RBM4B, CDK12, TCOF1, TNFAIP8, PHF23, SEPTIN6, DUSP2, NPY2R, COCH, BNC1, SLC6A2, NRG3, NFATC1, HTATSF1, GABBR2, SLIT1, VAX2, GPR153, VASH2, PAX6, SMYD5, NETO1, ESRP1, RNF150, HOXA5, GPC6, ZNF512, NRG1, KLHL21, SLC35F3, ZNF207, GRID1, BATF3, B3GALNT1, QRICH2, TRHDE, CTPS2, KCNK13, MTMR8, CNTFR, XKR4, NKAP, SLC38A1, MEGF11, WDR4, CACNA1D, CACNG3, ANKRD6, GRP, CFAP47, RBMX2, RNF144B, TSSK6, NUAK1, NKX6-1, MON1B, NTNG1, CYP26C1, ZNF773, GPR37, WNT3, NAT14, PEG10, WNT6, FOXJ1, ZIC5, SOX7, KCNJ14, CHAT, ANK1, BASP1, KCNK12, COL5A1, BHLHE23, TEX12, PRKD1, GABRA5, OTUD5, NKX2-3, RPL7A, CA10, TFAP2C, SWT1, PRUNE2, NTRK1, RNF175, HAND2, GFPT2, ASTN2, NRBF2, TIGD3, HAND1, ZNF75D, ABCD1, PTCHD1, HTR2C, SEC23A, NTSR1, RHOD, ZNF446, PGR, CLDN10, WNT7A, TRMT2B, RPRML, ZMYND15, ADRM1, FBL, PNPLA3, WDR13, CCDC12, TEKT2, HS3ST4, BCL7A, LRRN1, CACNB2, TMEM164, DLAT, LHFPL3, VIM, TRIB2, NEURL1, GDF15, ZNF529, CPNE8, IGFBP3, GNAS, PRMT1, KY, S1PR4, TMEFF2, PDHA1, ESX1, IGSF21, LAD1, ARHGEF4, EMILIN3, LRP2, NOC4L, GPRC5C, NT5C3B, GAD1, TELO2, GPR158, HOXC10, DPP3, APOO, C12orf57, ZNF789, GRID2, DPYSL4, CRMP1, CHRDL1, CBS, CCDC8, SLC60A1, VWC2, FBXO17, MMP16, EFNB2, MED8, WNK3, HOXD10, VENTX, RPL23A, TCF21, RASGRF1, C16orf46, PRDM14, SLC16A2, TMEM139, NDUFA7, EPO
